Source: Rummagene, which extracts columns of genes from supplementary tables. Genes are given as human symbols even where the study used another organism, and not in the table's order.

Genes (9): CD163, CD40, CD14, CD80, DPP4, CD86, MRC1, ADGRE1, CX3CR1
Column: 41598_2024_Article_65868.nxml-Table_1-Molecule

Genes (8): CD80, CD40, ADGRE1, CD14, CD86, MRC1, CX3CR1, DPP4
Column: 41598_2024_Article_65868.nxml-Table_2-Unnamed_0

Genes (6): CX3CR1, MRC1, CD14, DPP4, CD163, ADGRE1
Column: 41598_2024_Article_65868.nxml-Table_3-Unnamed_0

Paper: PMC11217380
